Gene lists read by software from the paper's tables and supplementary files (Rummagene). Names were converted to human gene symbols, whatever the organism studied; row order is not kept.

Genes (6): BAG6, MSH5, PRB3, CLIC1, GPANK1, C6orf47
Column: 12917_2025_Article_5228.nxml-Table_1-Group

Paper: PMC12866593
